Paper: PMC13577901
Gene lists read by software from the paper's tables and supplementary files (Rummagene). Names were converted to human gene symbols, whatever the organism studied; row order is not kept.

Column: 41388_2026_3934_MOESM8_ESM.docx-0-M1C
Genes (7): MUC13, TFF1, ZEB1, MUC16, MUC20, STAT1, MUC4
